Paper: PMC4946786
Gene lists read by software from the paper's tables and supplementary files (Rummagene). Names were converted to human gene symbols, whatever the organism studied; row order is not kept.

Column: pgen.1006133.s013.xlsx-wild-type_on_Mit_RNAi-Unnamed_2
Caption: knockdown of complex I, III or IV subunits (Figs 2, S1 and S4 and **S2 Table**)  Effect of mitochondrial disruption on reporter gene expression in wild-type animals.Ptbb-6::GFP, Pgst-4::GFP and Phsp-6::GFP transcriptional reporter expression in wild-type worms following RNAi-mediated disruption of nuclear-encoded mitochondrial proteins.(XLSX)  Click here for additional data file
Genes (50): NDUFB7, NDUFA12, COX15, NDUFS1, NDUFB9, NDUFB10, NDUFV2, NDUFA6, SLC25A44, SDHD, NDUFS2, COX5A, NDUFB5, NDUFS5, NDUFAF1, NDUFV1, SDHA, COX11, COX7C, NDUFS6, NDUFB8, NDUFC2, NDUFA9, NDUFA10, MRPS5, COX5B, NDUFA7, SURF1, NDUFB4, NDUFA2, NDUFB11, COX10, NDUFS3, NDUFB3, NDUFA1, NDUFA8, NDUFB2, COX6C, SDHB, NDUFS7, NDUFS4, NDUFAB1, COX17, SDHC, NDUFAF3, NDUFA5, NDUFB6, COX6B1, MRPL47, NDUFS8
